Source: Rummagene, which extracts columns of genes from supplementary tables. Genes are given as human symbols even where the study used another organism, and not in the table's order.

Genes (13): IL4 IL9 NOX4 IL10 DECR1 CYBB IL18 IL2 PTGS2 TNF CCL3 IL6 CCL2
Column: 12974_2024_Article_3122.nxml-Table_1-Immune_signature_trigger

Paper: PMC11131220
